Gene lists read by software from the paper's tables and supplementary files (Rummagene). Names were converted to human gene symbols, whatever the organism studied; row order is not kept.

Genes (1338): AADAT, AASS, ABAT, ABCA2, ABCA3, ABCC8, ABCD2, ABHD8, ABLIM2, ACAP3, ACHE, ACSL6, ACTL6B, ACTR3B, ACYP2, ADAM22, ADAM23, ADAMTS10, ADAMTS19, ADAMTS8, ADAMTSL2, ADCY1, ADCY2, ADCY5, ADCYAP1, ADCYAP1R1, ADD2, ADGRA1, ADGRB1, ADGRB2, ADGRB3, ADGRL1, AGAP2, AGAP3, AGPAT4, AJAP1, AJM1, AK1, AK5, AKAP12, AKAP6, AKR1B1, ALDOC, ALK, AMER3, AMH, AMIGO1, AMPD2, AMPH, ANGPTL1, ANK2, ANKRD13B, ANKRD24, ANKRD34A, ANKRD35, ANKRD53, ANKS1B, ANO4, ANO5, ANXA6, AP2A2, AP3B2, APBA1, APBB1, APC2, APLP1, AQP6, ARC, ARHGAP20, ARHGAP22, ARHGAP31, ARHGAP36, ARHGDIG, ARHGEF25, ARHGEF4, ARHGEF9, ARK2C, ARL3, ARL8A, ARMC12, ARMC9, ARMCX1, ARMCX2, ARMH4, ARNT2, ARSF, ARVCF, ASB1, ASIC2, ASIC3, ASIC4, ASPDH, ASPHD1, ASPHD2, ASTN1, ASTN2, ATCAY, ATL1, ATOH8, ATP1A3, ATP2B3, ATP6V0A1, ATP6V0E2, ATP6V1B2, ATP6V1G2, ATP8A2, ATRNL1, AZIN2, B3GALT2, B3GAT1, B4GALNT1, B4GAT1, BACE1, BAIAP3, BBS5, BCHE, BEGAIN, BEND6, BEX1, BEX2, BEX3, BEX4, BEX5, BIN1, BLVRA, BMERB1, BMP7, BMPER, BMPR1B, BNIP3, BRD3OS, BRINP1, BRINP2, BRSK1, BRSK2, BSN, C11orf87, C14orf132, C15orf61, C16orf86, C17orf100, C19orf12, C19orf81, C1GALT1C1L, C1QL1, C1QL2, C1QL4, C1orf216, C1orf226, C2CD4C, C2orf66, C3orf18, C8orf48, C8orf58, CA10, CA11, CA4, CA8, CAB39L, CABCOCO1, CABP1, CACNA1B, CACNA1C, CACNA2D1, CACNA2D3, CACNB1, CACNB2, CACNG1, CACNG2, CACNG3, CACNG4, CADM1, CADM2, CADM3, CADPS, CALM1, CALM3, CALY, CAMK1, CAMK1G, CAMK2B, CAMK2N2, CAMKK1, CAMKV, CAMTA1, CAND2, CAP2, CARMIL3, CASKIN1, CBARP, CBLN1, CBLN2, CBLN4, CBX6, CCDC102B, CCDC106, CCDC136, CCDC152, CCDC181, CCDC184, CCDC188, CCDC28B, CCDC74B, CCDC89, CCDC92, CCDC92B, CCR10, CD200, CD99L2, CDC42EP4, CDH10, CDH18, CDH22, CDHR1, CDIP1, CDK20, CDK5R1, CDK5R2, CDKN1C, CDO1, CDS2, CELF3, CELF4, CELSR3, CEND1, CEP15, CERS1, CERS4, CFAP20, CFAP263, CFAP61, CFL2, CHD5, CHGA, CHGB, CHN1, CHRD, CHRNB2, CHST1, CHST10, CHST7, CHST8, CIART, CKB, CLCN4, CLDN5, CLGN, CLIP3, CLSTN2, CLSTN3, CLU, CLVS2, CNIH2, CNNM1, CNPY4, CNRIP1, CNTFR, CNTN1, CNTN3, CNTNAP1, CNTNAP2, COL11A2, COL22A1, COLGALT2, COQ10A, CPE, CPEB1, CPLX1, CPLX2, CPNE9, CPT1C, CRACD, CRAT, CRH, CRIP2, CRLF1, CRMP1, CRTAC1, CRTC1, CRYBA2, CSDC2, CSRNP3, CSTPP1, CTIF, CTNNA2, CTNND2, CTSF, CTXN1, CXXC4, CXXC5, CYB5D2, CYP21A2, CYP2U1, CYP46A1, CYRIA, DAAM2, DAB1, DACT3, DBNDD1, DBNDD2, DCAF12L2, DCAKD, DCLK1, DCLK2, DCX, DDIT3, DDN, DDX25, DEAF1, DEF8, DENND5B, DENND6B, DGKB, DGKI, DIPK1B, DIRAS1, DIRAS2, DIRAS3, DISP2, DISP3, DKK3, DLG2, DLG4, DLGAP1, DLGAP3, DLX1, DLX2, DMPK, DMTN, DNAJB5, DNAJC12, DNAJC18, DNAJC6, DNER, DNM1, DNM3, DOC2B, DOCK3, DOK5, DOK6, DPP6, DPYSL2, DPYSL3, DPYSL4, DPYSL5, DRD1, DRD2, DRP2, DSCAML1, DSEL, DTD1, DTX3, DUSP15, DUSP26, DUSP8, DYNC1I1, DZIP1, EBF4, ECEL1, ECM2, EDNRB, EEF1A2, EFHD1, EFNB3, EFR3B, EFS, EGR4, EHD3, EID2B, ELAVL2, ELAVL3, ELAVL4, ELFN1, ELOVL4, EML1, EML6, ENO2, ENOX1, ENTREP1, ENTREP2, EPB41L3, EPOR, ERICH3, ESRRG, EVI5L, EYA1, FADS1, FAIM2, FAM124A, FAM131A, FAM131C, FAM133A, FAM135B, FAM13C, FAM162B, FAM163B, FAM167A, FAM171A1, FAM171A2, FAM171B, FAM219A, FAM222A, FAM229B, FAM43B, FAM50B, FAM90A1, FAXC, FAXDC2, FBLL1, FBLN7, FBXL16, FBXL7, FBXO10, FBXO2, FBXO31, FBXO44, FEV, FGF12, FGF14, FGF2, FGF9, FGFBP3, FGFR1, FHL1, FHOD3, FIGN, FKBP1B, FLRT1, FMN2, FN3K, FNDC5, FNTB, FRMPD3, FRMPD4, FRRS1L, FRS3, FSD1, FSD1L, FSTL5, FUT9, FUZ, FXYD6, GABARAPL1, GABARAPL2, GABBR1, GABRA1, GABRB3, GABRD, GABRG2, GABRQ, GAD1, GAD2, GADD45G, GALNT13, GALNT16, GALNT8, GALNT9, GALR1, GARNL3, GDAP1, GDAP1L1, GDF10, GDF11, GDI1, GDNF, GDPD1, GET1, GFRA2, GGT7, GJD2, GLB1L3, GLIS3, GLP1R, GLRA3, GLRB, GNAO1, GNAS, GNAZ, GNB3, GNB5, GNG2, GNG3, GNG4, GNG7, GNG8, GOLGA7B, GPC5, GPR137C, GPR155, GPR158, GPR162, GPR173, GPR19, GPR22, GPR27, GPR3, GPR83, GPRASP1, GPRASP2, GPRIN1, GPSM1, GRAMD1B, GRIA2, GRIA4, GRID1, GRID2, GRIK1, GRIK2, GRIK5, GRIN2A, GRK4, GSC, GSPT2, GSTA4, GSTM3, GSTT2B, HABP4, HAGHL, HCFC1R1, HCN1, HCN2, HCN4, HDAC5, HHIPL1, HIGD1A, HIGD1B, HLF, HMGCLL1, HPCAL4, HPSE2, HRH3, HRK, HS3ST2, HS6ST3, HSD11B1L, HSD17B14, HSPB8, HTR1B, HTR2A, ID3, IDNK, IFI27L2, IGFBPL1, IGFN1, IGSF21, IGSF9B, IL13RA2, IL17RD, INA, INHA, INSM1, INSYN1, IPO13, IQSEC2, IQSEC3, ISCU, ISLR2, ITM2C, ITPK1, JAKMIP2, JAM2, JAM3, JAZF1, JPH3, JPH4, KALRN, KCNA5, KCNA6, KCNAB1, KCNB1, KCNB2, KCNC1, KCND1, KCNH2, KCNH3, KCNH5, KCNH8, KCNIP2, KCNJ11, KCNJ12, KCNJ5, KCNK12, KCNK13, KCNK2, KCNK3, KCNK9, KCNMA1, KCNMB2, KCNN2, KCNN3, KCNQ2, KCNQ3, KCNT2, KCTD17, KCTD2, KHDRBS3, KIAA0319, KIAA0513, KIF1A, KIF21A, KIF26A, KIF3C, KIF5A, KIF5C, KIFAP3, KIRREL2, KIRREL3, KLHDC8B, KLHL13, KLHL22, KNDC1, KRT222, L1CAM, LAMP5, LASP1NB, LDB3, LDLRAD3, LDOC1, LGI3, LGI4, LHFPL4, LIFR, LIN7B, LINGO1, LINGO2, LIPE, LKAAEAR1, LMO1, LMTK1, LMTK3, LNP1, LONRF2, LOXL3, LPAR1, LRCH2, LRFN1, LRFN2, LRFN5, LRP2BP, LRP3, LRRC10B, LRRC20, LRRC49, LRRC4B, LRRC4C, LRRC73, LRRN2, LRRN3, LRRTM1, LRRTM2, LRRTM4, LSAMP, LURAP1, LYNX1, LYRM9, LZTS3, MAB21L1, MADCAM1, MAGEE1, MAGEE2, MAGEH1, MAGEL2, MAGI2, MAMLD1, MAN1C1, MANEAL, MAP1A, MAP1B, MAP1LC3B, MAP2, MAP3K10, MAP3K12, MAP6, MAPK10, MAPK11, MAPK12, MAPK8IP1, MAPK8IP2, MAPRE3, MAPT, MARCHF11, MARCHF2, MARCHF3, MARCHF4, MARCHF9, MAST1, MCF2L, MCHR1, MDGA1, ME3, MED29, MEGF8, MEIS2, MEIS3, MFAP3L, MGARP, MGAT4C, MICU3, MLLT11, MMP16, MMP24, MOCS1, MOCS2, MORN4, MPDZ, MPP2, MPPED2, MPV17L, MRAP2, MRAS, MSX1, MTMR7, MTURN, MTUS2, MVB12B, MYCN, MYEF2, MYH10, MYH7, MYO7A, MYOZ1, MYRIP, MYT1, NAALAD2, NACAD, NALCN, NALF1, NALF2, NANOS1, NANOS3, NAP1L2, NAP1L3, NAP1L5, NAPB, NAT16, NCALD, NCAM1, NCAM2, NCDN, NCKAP5, NCS1, NDN, NDRG4, NDUFC2, NECAB1, NEFH, NEFL, NEFM, NEGR1, NEIL2, NELL1, NELL2, NES, NEURL1, NEUROD1, NEUROD4, NEXMIF, NFASC, NGB, NIM1K, NKAIN1, NKAPL, NKIRAS1, NLGN2, NMNAT2, NNAT, NOL4, NOS1, NOS1AP, NOVA1, NOVA2, NPDC1, NPM2, NPR2, NPTX1, NPTX2, NPY, NR0B1, NR2F1, NRCAM, NRG2, NRG3, NRGN, NRIP3, NRSN1, NRSN2, NRXN1, NRXN2, NRXN3, NSG1, NSG2, NSMCE3, NSMF, NT5M, NTNG1, NTNG2, NUDT10, NUDT11, NXPH1, NXPH3, NYAP1, OBSL1, ODAD3, OLFM1, OLFM3, OPRK1, OSBPL6, P2RX6, P4HTM, PABPC5, PACRG, PAK3, PAK5, PALM, PAMR1, PANX2, PAPPA2, PARD6A, PBXIP1, PCBP3, PCBP4, PCDH10, PCDH17, PCDH9, PCDHAC2, PCDHB10, PCDHB11, PCDHB12, PCDHB13, PCDHB14, PCDHB16, PCDHB2, PCDHB3, PCDHB4, PCDHB5, PCDHB6, PCDHB7, PCDHB8, PCDHGA3, PCDHGB6, PCDHGB7, PCDHGC4, PCLO, PCP4, PCSK1, PCSK1N, PCSK2, PDE1C, PDE2A, PDE4DIP, PDE6D, PDE8B, PDIA2, PDZD4, PDZD7, PDZRN3, PDZRN4, PEBP4, PEG10, PEG3, PELI3, PEPD, PFKM, PFN2, PGAP4, PGBD5, PHC2, PHF1, PHF21B, PHF24, PHYHIP, PHYHIPL, PIANP, PID1, PINK1, PINLYP, PIP4P2, PIRT, PKIA, PKIG, PKN1, PKNOX2, PLA2G4C, PLCXD3, PLD3, PLPP4, PLPP7, PLPPR2, PLPPR5, PLXNA4, PLXNB3, PNMA1, PNMA2, PNMA8A, PNMA8B, PNMA8C, PNMT, PODXL2, POLR3GL, POMGNT2, POMZP3, POPDC3, PORCN, POU6F1, PPFIA2, PPFIA3, PPM1E, PPP1R17, PPP1R3F, PPP2R2B, PPP2R2C, PPP2R5B, PPP4R4, PRAF2, PRCD, PRCP, PRICKLE2, PRIMA1, PRKACA, PRKAR1B, PRKD1, PRLHR, PROK1, PROX1, PRPH, PRR36, PRRT1, PRRT2, PRRT3, PRRT4, PRSS35, PRSS56, PRTFDC1, PRTG, PRUNE2, PSD, PTCHD1, PTPRN, PTPRN2, PTPRS, PTPRT, PWWP3A, PYGM, PYGO1, QDPR, RAB26, RAB33A, RAB39A, RAB39B, RAB3A, RAB3C, RAB6B, RAB9B, RADIL, RADX, RALGDS, RALYL, RAMP1, RAPGEF4, RASD1, RASL12, RBFOX3, RBMS3, RBP1, RCOR2, REEP1, REEP2, RELN, RERGL, RET, RFX6, RGMB, RGS11, RGS22, RGS4, RGS7, RGS7BP, RGS9, RHBDD2, RHBDL1, RHBDL3, RHOBTB2, RIC3, RIIAD1, RILPL1, RIMBP2, RIMS1, RIMS2, RIMS3, RIMS4, RIT2, RND2, RNF112, RNF150, RNF157, RNF175, RNF180, RNF208, RNF215, RNFT2, ROBO2, ROGDI, RORB, RPH3A, RPRM, RPS6KL1, RRAGD, RSPH9, RSPO4, RTBDN, RTL5, RTL8A, RTL8B, RTL8C, RTN1, RTN2, RTN3, RTN4RL2, RUFY3, RUNDC3A, RUNDC3B, RUNX1T1, RUSC2, RYR2, SALL2, SAMD11, SAMD14, SCAMP5, SCARA3, SCG2, SCG3, SCG5, SCN1B, SCN2A, SCN2B, SCN3A, SCN3B, SCN4B, SCN7A, SCN8A, SCN9A, SCNN1D, SCRN1, SCRT1, SCRT2, SEC11C, SELENOK, SEMA6B, SEMA6C, SEPTIN3, SEPTIN4, SERGEF, SERP2, SERPINI1, SERTM1, SEZ6, SEZ6L, SEZ6L2, SGCB, SGCE, SGCG, SGIP1, SGSM1, SH3RF3, SHANK1, SHC2, SHC3, SHF, SHISA4, SHISA7, SHISA8, SHISAL1, SIX3, SLC10A4, SLC12A5, SLC16A2, SLC18A3, SLC1A4, SLC1A6, SLC22A17, SLC24A2, SLC25A27, SLC25A4, SLC26A11, SLC27A1, SLC29A4, SLC2A6, SLC30A3, SLC32A1, SLC35F3, SLC35G2, SLC38A11, SLC39A13, SLC45A1, SLC48A1, SLC4A10, SLC4A3, SLC4A4, SLC4A8, SLC6A17, SLC7A14, SLC8A1, SLC8A2, SLC8A3, SLC9A6, SLC9B2, SLITRK1, SMARCA1, SMARCD3, SMIM10, SMIM10L2A, SMIM10L2B, SMIM18, SMIM29, SMIM45, SMKR1, SMPD1, SNAP25, SNAP91, SNCA, SNCB, SNPH, SNRPN, SNTA1, SNTG1, SNX21, SOBP, SOHLH1, SORBS3, SORCS1, SORCS3, SPACA9, SPARCL1, SPEG, SPOCK1, SPOCK2, SPOCK3, SPRED3, SPRYD3, SPSB4, SPTB, SPTBN4, SRCIN1, SRGAP3, SRPK3, SRRM3, SRRM4, SST, SSTR1, SSTR2, ST18, ST6GALNAC3, ST8SIA2, ST8SIA3, STAC, STAC2, STK32A, STK32C, STK33, STMN2, STMN3, STMN4, STOML1, STOX2, STX1A, STXBP1, STXBP5L, SULT4A1, SUSD4, SUSD5, SV2A, SV2B, SV2C, SVOP, SYBU, SYN1, SYN2, SYNDIG1, SYNGR1, SYNGR3, SYNM, SYNPR, SYP, SYT1, SYT11, SYT14, SYT17, SYT2, SYT3, SYT4, SYT5, SYT9, TAC1, TAC3, TAFA1, TAFA3, TAGLN3, TBKBP1, TCAP, TCEA2, TCEAL2, TCEAL3, TCEAL5, TCEAL6, TCEAL7, TCEAL9, TDRP, TEF, TENM3, TERF2IP, TFEB, TGFBR3L, THRA, THSD7A, TIAM1, TIGD3, TLCD3B, TLCD5, TLE6, TLN2, TMA7, TMCC2, TMEM100, TMEM108, TMEM121B, TMEM130, TMEM132C, TMEM132D, TMEM145, TMEM151A, TMEM151B, TMEM169, TMEM175, TMEM178B, TMEM179, TMEM196, TMEM198, TMEM200C, TMEM229B, TMEM231, TMEM240, TMEM25, TMEM255A, TMEM35A, TMEM38A, TMEM59L, TMEM63C, TMEM8B, TMIE, TMOD1, TMOD2, TMT1A, TNR, TP53INP2, TPPP, TPPP3, TPST1, TRAM1L1, TRIL, TRIM36, TRIM46, TRIM67, TRO, TSPAN3, TSPAN7, TSPYL2, TTBK1, TTC7B, TTC9B, TTLL1, TTLL7, TUB, TUBB2A, TUBG2, TUNAR, TUSC3, UBE2D4, UBE2QL1, UBTD1, UCHL1, UNC13A, UNC5A, UNC5C, UNC5D, UNC79, UNC80, USP11, VAMP2, VASH1, VAT1L, VAX2, VEGFB, VGF, VIP, VPS26B, VPS37D, VPS9D1, VSTM2A, VSTM2L, VWA5B2, WASF1, WBP2, WDR17, WIPF3, WNK3, WNT6, WSCD2, XKR7, YPEL3, YPEL4, ZBTB16, ZBTB47, ZC4H2, ZCCHC18, ZDHHC11B, ZDHHC15, ZEB1, ZFAND2A, ZFHX2, ZFHX4, ZFP37, ZFPM2, ZFR2, ZFYVE27, ZFYVE28, ZMAT4, ZNF287, ZNF365, ZNF385D, ZNF423, ZNF425, ZNF483, ZNF536, ZNF540, ZNF771, ZNF835, ZNF853, ZSCAN1
Column: 13062_2025_598_MOESM2_ESM.xlsx-Table_S7_cluster_genes_PanCan-clst_11

Genes (559): ABCA8, ABCG2, ABHD6, ACBD7, ACSBG1, ACTN2, ADAM11, ADARB2, ADCY8, ADGRL3, ADGRV1, ADORA1, ADRA1D, AGT, AHCYL1, AIF1L, AKAP19, ALDH6A1, AMER2, AMZ1, APBA2, APCDD1, APLN, APOD, AQP4, ARHGEF26, ARPP21, ART3, ARX, ASCL1, ASIC1, ASPNAT, ATAT1, ATP13A4, ATP1A2, ATP1B2, ATP2B2, B3GALT1, B3GAT2, B4GALNT4, BAALC, BCAN, BCAS1, BEST1, BEST3, BRINP3, BTBD17, C12orf76, C2orf72, C2orf80, C3orf70, C6orf52, CA14, CA2, CA3, CABP7, CACNA1G, CACNG6, CACNG7, CACNG8, CADM4, CALN1, CAMK2A, CARNS1, CASQ1, CCDC160, CCDC163, CCER2, CCK, CCKBR, CDH20, CDH4, CECR2, CELF5, CHADL, CHI3L1, CHL1, CHRNA1, CHRNA4, CHRNA9, CHST6, CHST9, CLDN11, CLIP2, CMTM5, CNDP1, CNGA3, CNIH3, CNP, CNR1, CNTN2, COL20A1, COL28A1, COL9A1, COL9A3, CORO2B, CPNE2, CPNE5, CPNE6, CRB1, CRB2, CREG2, CRYAB, CRYBB1, CSMD2, CSPG5, CSRP2, CST3, CTTNBP2, CTXND1, CX3CR1, DAGLA, DBI, DBX2, DENND2A, DIPK1A, DIPK1C, DLL1, DLL3, DNAH9, DOCK4, DPF1, DPF3, DPP10, DRAXIN, DSCAM, DTNA, DTX1, EEPD1, ELMOD1, ELOVL2, EMILIN3, ENHO, ENKUR, ENPP6, EPCIP, EPHB1, ERBB4, ERMN, ETNPPL, ETV1, FABP7, FADS2, FADS3, FAM107A, FAM110B, FAM131B, FAM169A, FAM181A, FAM181B, FAM78B, FAT3, FCGBP, FCRLB, FEZ1, FEZF2, FGF1, FGF20, FJX1, FNDC4, FOXG1, FRMD5, FXYD7, FYN, FZD3, GABBR2, GABRA2, GABRA3, GABRA5, GABRG1, GAL3ST3, GALNT15, GAP43, GAREM2, GAS2L1, GASK1A, GATB, GBX2, GCK, GDPD2, GFAP, GLDC, GLDN, GLUL, GPM6A, GPM6B, GPR12, GPR17, GPR37, GPR37L1, GPR62, GPR85, GPR88, GPRC5B, GPT2, GRAMD2B, GRIA1, GRIA3, GRIK3, GRIK4, GRIN1, GRIN2C, GRM3, GSDME, GSG1L, GSTM4, GSTM5, GSX1, GYG2, HAMP, HAP1, HAPLN1, HAPLN2, HEPACAM, HES5, HES6, HEY1, HEY2, HHATL, HIF3A, HIP1R, HMX1, HOPX, HPCA, HS3ST4, HSPA2, ICAM5, ID2, ID4, IFITM10, IGDCC3, IGDCC4, IGLON5, IGSF11, IL17D, ILDR2, INKA2, INSYN2A, IP6K3, IRX1, ITGA7, IZUMO4, KCNA1, KCNA2, KCNC2, KCND2, KCND3, KCNF1, KCNIP1, KCNJ10, KCNJ4, KCNJ9, KCNK10, KCNMB4, KCNN1, KCTD21, KCTD4, KCTD8, KIAA1549L, KIAA1755, KIF19, KLF15, KLHDC8A, KLHL25, KLHL32, KLHL4, KLRC2, LANCL2, LCAT, LCNL1, LHFPL3, LHPP, LHX2, LIX1, LMO3, LPL, LRIG1, LRP1B, LRP4, LRRC4, LRRC55, LRRN1, LRRTM3, LUZP2, LY6G5C, LY6H, LYPD1, MAEL, MAG, MAP4, MAPK4, MARCKS, MASP1, MBP, MEGF10, MEGF11, METRN, MFSD2A, MGAT3, MGAT5B, MKRN3, MLC1, MLIP, MMD2, MOBP, MOG, MPC1, MPPED1, MRO, MSI1, MSRA, MSTN, MT3, MTSS2, MYBPC1, MYBPH, MYBPHL, MYLK2, MYO16, MYOM2, NACC2, NAV3, NCAN, NDP, NDRG2, NECAB2, NETO1, NEU4, NFIX, NKAIN2, NKAIN3, NKAIN4, NKD1, NKX2-2, NKX6-2, NLGN1, NLGN3, NLGN4X, NMB, NOG, NPAS3, NPPA, NR2E1, NRBP2, NRN1, NTM, NTN1, NTRK2, NTRK3, NTSR2, OLFM2, OLIG1, OLIG2, OMG, OPALIN, OPCML, OTOS, OXTR, P2RY12, PACSIN1, PADI2, PALD1, PAQR6, PAQR8, PCDH15, PCDH19, PCDH8, PCDHB9, PCDHGB2, PCDHGC3, PCDHGC5, PCYT1B, PDE4B, PDYN, PEA15, PEX5L, PHACTR3, PHKG1, PHLPP1, PI16, PITPNC1, PLA2G5, PLAAT1, PLAAT5, PLCD1, PLEKHB1, PLLP, PLP1, PLPPR1, PLPPR4, PMP2, PNCK, PNMA3, PON2, POU3F2, POU3F3, POU3F4, PPFIA4, PRELID3A, PRKCA, PRKCG, PRR18, PSAT1, PSD2, PTCH2, PTGDS, PTPN5, PTPRD, PTPRO, PTPRZ1, PURG, PVALB, QKI, RAB41, RANBP3L, RASGEF1C, RASGRF1, RASL10A, RASL10B, RCAN1, RFTN2, RFX4, RGCC, RGMA, RGS20, RGS6, RHOU, RLBP1, RNF182, ROBO3, ROM1, RPE65, RTP5, RYR1, RYR3, S100B, SALL1, SALL3, SCD5, SCN1A, SCRG1, SDC3, SEC14L2, SEC14L5, SEMA5A, SEMA5B, SEMA6A, SEMA6D, SERPINE2, SFXN5, SH2B2, SH3GL2, SH3GL3, SHC4, SHD, SHISA6, SHISA9, SIGLEC8, SIRT2, SLAIN1, SLC14A1, SLC17A7, SLC18B1, SLC1A2, SLC1A3, SLC25A18, SLC25A48, SLC25A53, SLC35F1, SLC39A12, SLC47A2, SLC5A11, SLC6A1, SLC6A11, SLC6A9, SLC7A10, SLCO1A2, SLCO1C1, SLIT1, SLITRK2, SLITRK3, SLITRK5, SLN, SMOC1, SMOX, SNCAIP, SNN, SNX22, SNX32, SORBS1, SOX1, SOX11, SOX2, SOX21, SOX3, SOX5, SOX6, SOX8, SPACDR, SPECC1, SPHKAP, SPINK8, SPOCD1, SRARP, SRI, SRR, ST8SIA1, ST8SIA5, STUM, STX1B, SULT1C4, SYN3, SYT6, SYTL4, TACR1, TAFA5, TBX15, TENM4, TEX26, TEX29, THSD1, TIMP4, TIPE3, TMEM132B, TMEM132E, TMEM163, TMEM178A, TMEM221, TMEM229A, TMEM235, TMEM278, TMIGD3, TMPRSS5, TRIM9, TSC22D4, TSPAN11, TSPAN5, TTYH1, TTYH2, TUBB2B, TUBB4A, TVP23A, TYRO3, USP2, UST, VIPR2, VOPP1, VSTM2B, WASF3, WSCD1, ZCCHC24, ZDHHC14, ZDHHC22, ZHX3, ZIC1, ZIC2, ZIC5, ZNF488, ZNF804A
Column: 13062_2025_598_MOESM2_ESM.xlsx-Table_S7_cluster_genes_PanCan-clst_12

Genes (218): ADA, ADGRG2, APOBEC2, APOBEC3F, APOBEC3G, APOBEC3H, APOL3, ATP2A3, BCAS4, BCL11B, BIRC3, BLK, BTG1, C11orf16, C17orf67, CALHM6, CARD11, CARMIL2, CASP4, CBLN3, CCL17, CCL19, CCL5, CCR4, CCR7, CCR8, CD163L1, CD1C, CD1E, CD2, CD209, CD247, CD27, CD274, CD28, CD3D, CD3E, CD3G, CD40, CD40LG, CD48, CD5, CD52, CD6, CD7, CD79B, CD8A, CD8B, CD8B2, CD96, CIMAP1B, CISH, CLEC10A, CLEC1A, CMA1, CMTM7, CR2, CRIP1, CRTAM, CTSW, CXCL10, CXCL11, CXCL9, CXCR3, CYP1B1, CYP26B1, DEF6, DEFA4, DENND1C, DGKA, DHX58, DNASE1L3, DOK2, DUSP2, EOMES, EPHB6, EXOC3L4, FAM20A, FAM53B, FASLG, FCMR, FCRL3, FOXI2, FOXR1, GATA3, GBP1, GBP4, GBP5, GCNT4, GCSAM, GJD3, GNLY, GPR171, GRAP2, GSDMD, GZMA, GZMH, GZMK, GZMM, HDAC7, HLA-DOB, HPS1, ICOS, IDO1, IFNG, IKZF3, IL15, IL17REL, IL21R, IL2RB, IL2RG, IL32, IL7R, IRF1, IRX6, ISG20, ITK, KLHDC7B, KLRB1, LAG3, LCK, LEF1, LGALS2, LILRB5, LRRC28, LTA, LTB, LY75, LY9, MCOLN2, MYBPC2, NCOR2, NCR3, NEURL3, NFKB2, NFKBIA, NFKBIE, NHLRC4, NKG7, NMRK1, NPPC, NUDT18, P2RX2, P2RX5, P2RY10, PARP10, PASK, PDCD1, PGGHG, PITPNM2, PRF1, PRKCQ, PRSS36, PSMB10, PSME1, RAB42, RAC2, RASGRP1, RASSF5, RELB, RGS10, RGS14, RHOH, RUFY4, RUNX3, SCML4, SECTM1, SEPTIN1, SH2D1A, SH2D2A, SH3TC1, SHFL, SIRPG, SIT1, SKAP1, SLA2, SLAMF1, SLAMF6, SLC46A2, SLCO5A1, SLFN13, SOCS1, SPIB, STAT4, SUSD3, TAPBPL, TBC1D10C, TBC1D22A, TBX21, TCF7, TCIRG1, TCL1A, TDRD10, THEMIS, TIGIT, TMEM131L, TMIGD2, TNFAIP8, TNFRSF14, TNFRSF4, TNFRSF9, TOX2, TRAT1, TRIM21, TSKS, TYMP, UBASH3A, UCP2, UGT3A2, UTS2, VPREB1, WARS1, WNT10B, XCL1, XCL2, ZAP70, ZBED2, ZNF683
Column: 13062_2025_598_MOESM2_ESM.xlsx-Table_S7_cluster_genes_PanCan-clst_13

Genes (499): ABI3, ABTB1, ACAP1, ACP2, ADA2, ADAP2, ADGRE1, ADGRE5, ADORA3, ADPRH, AIF1, AKNA, ALOX5, ALOX5AP, ANXA2R, AOAH, APBB1IP, APOBEC3C, APOBR, APOE, ARHGAP15, ARHGAP25, ARHGAP30, ARHGAP4, ARHGAP45, ARHGAP9, ARHGDIB, ARHGEF1, ARHGEF6, ARID5A, ARL11, ARL4C, ARRB2, ARRDC2, ATG7, BATF3, BCL2A1, BIN2, BST1, BTK, BTLA, BTN2A2, BTN3A1, BTN3A2, BTN3A3, C16orf54, C19orf38, C1QA, C1QB, C1QC, C1orf162, C3AR1, C5AR1, C5AR2, CALHM2, CARD16, CASP1, CASS4, CATSPER1, CCDC69, CCDC88B, CCL2, CCL23, CCL3, CCL3L3, CCL4, CCL4L2, CCL7, CCL8, CCM2, CCND3, CCR1, CCR2, CCR5, CD101, CD14, CD163, CD180, CD1D, CD200R1, CD22, CD300A, CD300C, CD300E, CD300LB, CD300LF, CD33, CD37, CD38, CD4, CD53, CD69, CD72, CD83, CD84, CD86, CDH23, CEACAM21, CELF2, CETP, CHI3L2, CHST11, CIITA, CLEC17A, CLEC2B, CLEC2D, CLEC4E, CLEC5A, CLEC7A, CLEC9A, CLIC2, CMKLR1, CMTM3, CNR2, CORO1A, CORO7, COTL1, CPM, CPVL, CR1, CSF1, CSF1R, CSF2RB, CST7, CTSL, CTSS, CTSZ, CXCL12, CXCR4, CYBB, CYBC1, CYTH4, CYTIP, DDB2, DOCK10, DOCK2, DOCK8, DOK1, DOK3, DPYD, DRAM1, EBI3, ELMO1, EMILIN2, EMP3, ERAP2, EVI2A, EVI2B, F13A1, FAM78A, FCER1A, FCER1G, FCER2, FCGR1A, FCGR2A, FCGR2B, FCGR3A, FCGR3B, FCRL6, FERMT3, FGD2, FGD3, FGL2, FGR, FLI1, FLVCR2, FMNL1, FNBP1, FOLR2, FPR1, FPR2, FPR3, FUT7, FXYD5, FYB1, GAB3, GAL3ST4, GAS7, GBGT1, GGTA1, GIMAP1, GIMAP2, GIMAP4, GIMAP6, GIMAP7, GIMAP8, GLIPR1, GLIPR2, GLRX, GMFG, GMIP, GNAI2, GNGT2, GPR132, GPR183, GPR34, GPR65, GPR84, GPSM3, GYPC, HAVCR2, HCK, HCLS1, HCST, HK3, HMOX1, HOMER3, HPGDS, HRH2, HS3ST3B1, HVCN1, ICAM2, ICAM3, IFFO1, IFITM2, IGLL1, IGSF6, IKZF1, IL10RA, IL12RB1, IL16, IL18, IL18BP, IL18RAP, IL27RA, INKA1, INPP5D, IPCEF1, IRAG2, IRF8, ITGA4, ITGAL, ITGAM, ITGAX, ITGB2, ITGB7, ITM2A, JAK3, JAML, JDP2, KCNA3, KIAA0930, KLHL6, KLRG1, KMO, LAIR1, LAIR2, LAPTM5, LAT2, LCP1, LCP2, LGALS9, LGMN, LILRA1, LILRA2, LILRA4, LILRA5, LILRA6, LILRB1, LILRB2, LILRB3, LILRB4, LIMD2, LIPA, LMO2, LPXN, LRRC25, LSP1, LST1, LTC4S, LY86, LY96, LYL1, MAFB, MAN2B1, MAP1LC3C, MAP3K14, MAP4K1, MARCHF1, MARCO, MATK, MEF2C, MFNG, MILR1, MMP25, MNDA, MOB3A, MPEG1, MPP1, MRC1, MS4A1, MS4A14, MS4A4A, MS4A6A, MS4A7, MSN, MSR1, MTMR14, MYO1F, MYO1G, NAGK, NCF1, NCF2, NCF4, NCKAP1L, NFAM1, NFATC1, NFATC2, NIBAN3, NINJ2, NLRC3, NLRC4, NLRP3, NPL, NR1H3, NRROS, OLR1, OSCAR, OSM, P2RY13, P2RY14, PAPLN, PARVG, PDCD1LG2, PDE1B, PDE6G, PDLIM2, PECAM1, PIK3AP1, PIK3CD, PIK3CG, PIK3IP1, PIK3R5, PIK3R6, PILRA, PIP4K2A, PLA2G15, PLCB2, PLCL2, PLD4, PLEK, PLEKHO1, PLEKHO2, PLXND1, PPM1M, PPP1R16B, PPP1R18, PREX1, PRKCB, PSTPIP1, PTAFR, PTGIR, PTGS1, PTPN22, PTPN6, PTPN7, PTPRC, PTX3, PYHIN1, RAB37, RAB3IL1, RASAL3, RASGRP2, RASGRP3, RASSF2, RASSF4, RCSD1, RENBP, RETN, RFLNB, RFTN1, RGS1, RGS19, RHOG, RILPL2, RIN3, RINL, RIPOR2, RIPOR3, RNASE6, RNF130, RNF166, S1PR4, SAMD9L, SAMHD1, SAMSN1, SASH3, SCARF1, SCIMP, SELL, SELPLG, SEMA4D, SEPTIN6, SERPINB9, SH2D3C, SH3KBP1, SIGLEC1, SIGLEC10, SIGLEC14, SIGLEC7, SIGLEC9, SIPA1, SIRPA, SLA, SLAMF8, SLC11A1, SLC29A3, SLC2A3, SLC2A5, SLC37A2, SLC43A2, SLC43A3, SLC49A3, SLC7A7, SLC8B1, SLC9A9, SLCO2B1, SLFN11, SMAP2, SMIM3, SNAI3, SNX10, SNX20, SOD2, SOWAHD, SP110, SP140, SP140L, SPI1, SPN, SPP1, SRGN, ST8SIA4, STAB1, STAC3, STARD8, STAT5A, STING1, STK10, STK32B, STX11, SYK, SYTL3, TAGAP, TASL, TBXAS1, TCN2, TESPA1, TGFB1, THEMIS2, TIMD4, TIPE2, TLR1, TLR10, TLR2, TLR4, TLR7, TLR8, TM6SF1, TMC8, TMEM156, TMEM273, TMEM52B, TMEM86A, TMSB4X, TNFRSF13C, TNFRSF1B, TNFSF13B, TNFSF14, TNFSF8, TOX, TRAF1, TRAF3IP3, TREM2, TREML1, TREML2, TRIM22, TRPM2, TRPV2, TSC22D3, TSPAN4, TTC24, TTC7A, TXLNB, TYROBP, UBA7, UBASH3B, UNC13D, VAMP5, VAV1, VIM, VMO1, VNN2, VSIG4, VSIR, WAS, WDFY4, WIPF1, ZMYND15
Column: 13062_2025_598_MOESM2_ESM.xlsx-Table_S7_cluster_genes_PanCan-clst_14

Genes (227): ABCB1, ABCC6, ACAA2, ACADL, ACAT1, ACBD4, ACMSD, ACSM2A, ACSM2B, ACSM5, ACSS3, AGXT2, AIFM1, AIG1, AK4, ALDH1A1, ALDH1L1, ALDH8A1, ALKAL2, ALPK2, AMACR, ANKRD2, ANKRD29, ANPEP, AQP7, AR, ASB13, ASPA, AVPR1B, BBOX1, BHMT, BHMT2, BICC1, BKGD, C4A, C4B, CALCR, CAPN12, CCDC198, CD70, CDH16, CDH6, CDK18, CFI, CHST13, CLCN5, CLEC18B, CLTRN, CLYBL, CMBL, CNDP2, CNKSR3, COL23A1, CRYL1, CRYM, CRYZ, CUBN, CYB5A, CYS1, DAB2, DCAF12L1, DCDC2, DDO, DMGDH, DMRTA1, DPP4, DPYS, ECHDC3, EHHADH, EMX1, EMX2, ENAM, ENPEP, ENPP3, EPHA7, EPHX2, EVA1A, FABP3, FAHD1, FAM149A, FBXO17, FCAMR, FMO1, FMO4, FXYD2, GAL3ST1, GALNT14, GATM, GLB1L, GLIS1, GLYAT, GLYATL1, GOT1, GPD1, GPER1, GPX3, GSTA2, HAAO, HAO2, HAVCR1, HGD, HIBADH, HOGA1, HPN, HSD3B7, HYAL1, KCNJ3, KCP, KHK, KL, KLHDC7A, LBHD2, LDHD, LIN7A, LIPC, LRP2, LRRC75B, LRRN4, LYG1, MAOB, MEI4, MGAM, MIOX, MME, MSRB1, MTARC2, MYL3, MYOCOS, NAT8, NIT2, NOX4, NQO2, NR1H4, NXNL2, OGDHL, OXER1, PAX2, PBLD, PCOLCE2, PDZK1, PECR, PF4V1, PKHD1, PLA1A, PLIN2, PNMA6A, PPARGC1A, PPP1R1A, PRKAA2, PRODH2, PTH1R, PTH2R, QRFPR, RBKS, RBP5, RBPMS, REN, RHOBTB1, RIDA, RNLS, RSPH14, SCGN, SEC14L6, SHMT1, SIM1, SLC10A2, SLC13A1, SLC16A12, SLC16A4, SLC17A1, SLC17A3, SLC17A4, SLC22A11, SLC22A12, SLC22A2, SLC22A5, SLC22A6, SLC23A1, SLC23A3, SLC28A1, SLC2A9, SLC37A4, SLC47A1, SLC5A10, SLC5A12, SLC5A8, SLC5A9, SLC6A12, SLC6A13, SLC6A18, SLC6A3, SLC7A9, SLCO4C1, SMPDL3A, SMTNL2, SPATA18, SPINK13, SPTLC3, SPX, STRA8, SUGCT, SYPL2, TAL2, TEX11, TFPI, TFPI2, TMEM140, TMEM174, TMEM252, TMEM37, TMEM72, TNFRSF11B, TNIP1, TPK1, TRABD2B, TRHDE, TRIM55, TSPAN33, UGT1A6, UGT1A9, UGT2A3, UGT2B7, UGT3A1, VCAM1, VEPH1, ZNF385B, ZNF541
Column: 13062_2025_598_MOESM2_ESM.xlsx-Table_S7_cluster_genes_PanCan-clst_15

Genes (140): ACOT1, AKT1S1, AMOTL2, ANXA5, APP, ARHGEF10L, ARPIN, ARSJ, ASAP3, ATP13A1, ATP13A2, BAG3, BCAR1, BICRA, BMP2, C1orf198, CA12, CAMSAP2, CASKIN2, CAV2, CCN3, CCND1, CD59, CDC42BPA, CDC42EP1, CHST3, CLPTM1, CNN3, CNOT3, CTNNA1, CTTN, CUEDC1, CYB5R3, DAB2IP, DAG1, DDR1, DENND2B, DIP2C, DMAC2, DMAP1, DMWD, DXO, DYRK1B, EGFR, EPB41L1, EPN1, ERF, ERRFI1, FARP1, FAT1, FERMT2, FIZ1, GADD45A, GAREM1, GJA1, GNA11, GNG12, GSK3A, HRH1, HTRA1, IRF2BP1, IRS1, KIF1C, LRFN3, LRIG3, MAP1S, MARK1, MATN2, MED25, MID1, MYO10, MYO6, NAV2, NCKAP1, NDFIP2, NT5E, OPTN, OSMR, OTUD7B, PARD3, PCGF2, PHLDB1, PLEKHA4, PLOD2, PLS3, PLXNA2, PNKP, PPOX, PPP5C, PRKRIP1, PTK2, PTOV1, PTPN21, PTPRK, PXDC1, RAB11FIP5, RASSF8, RBFOX2, RND3, RRAD, RTKN, SASH1, SCAF1, SEMA3B, SEPTIN10, SH3BP4, SLC25A23, SNX33, SNX7, SOWAHC, SOX13, SOX9, SPATS2L, SPON1, STRN4, SYDE1, TBC1D17, TEAD1, TJP1, TLE1, TMEM117, TNFRSF19, TNFRSF21, TRIM47, WASL, WFS1, WLS, WWTR1, YAP1, ZBTB45, ZFP36L1, ZNF446, ZNF574, ZNF579, ZNF580, ZNF628, ZNF777, ZNF787, ZNF837, ZNF865
Column: 13062_2025_598_MOESM2_ESM.xlsx-Table_S7_cluster_genes_PanCan-clst_18

Paper: PMC11753169 (part 2 of 12)
